Gene lists read by software from the paper's tables and supplementary files (Rummagene). Names were converted to human gene symbols, whatever the organism studied; row order is not kept.

Genes (6): CACNA1C, HLA-C, IFI44, MAD1L1, PIK3C2A, TRANK1
Column: NIHMS523069-supplement-1.docx-2-Closest_gene; NIHMS523069-supplement-1.docx-2-SNP
Caption: Individual members are listed in the **supplementary material**

Genes (5): CACNA1C, HLA-C, IFI44L, MAD1L1, TRANK1
Column: NIHMS523069-supplement-1.docx-6-Closest_gene
Caption: Individual members are listed in the **supplementary material**

Paper: PMC4033708
